Gene lists read by software from the paper's tables and supplementary files (Rummagene). Names were converted to human gene symbols, whatever the organism studied; row order is not kept.

Genes (5): CEP152, CHD7, MDM4, NIPBL, ZFPM2
Column: emss-63304.nxml--GENE; emss-63304.nxml--Gene
Caption: Besides NR2F2, six genes showed significant enrichment for rare and novel non-synonymous variants, with MDM**4**  Clinical characteristics of AVSD Probands with Rare Non-Synonymous Variants in Prioritized AVSD GenesNIPBLCHD7CEP152BMPR1aZFPM2MDM4

Paper: PMC5988035
